Paper: PMC4173748
Source: Rummagene, which extracts columns of genes from supplementary tables. Genes are given as human symbols even where the study used another organism, and not in the table's order.

Column: jmedgenet-2014-102573-s1.pdf-0-Gene_and_mutation_type
Caption: Web supplement
Genes (5): HDAC8, NIPBL, SMC1A, SMC3, RAD21

Column: jmedgenet-2014-102573-s1.pdf-2-Unnamed_0
Caption: Web supplement
Genes (5): HDAC8, SMC3, RAD21, ANKRD11, SMC1A
